Source: Rummagene, which extracts columns of genes from supplementary tables. Genes are given as human symbols even where the study used another organism, and not in the table's order.

Genes (94): FAM168A DUSP1 ATF2 ZIM2 MAOA ARC JUNB NDRG4 BCL7A GNAS NAP1L2 RELA KLF13 ZBTB7A CITED2 CREB5 GRIN2B GTF2A1 RBM42 SLC35E1 LY6E SLC18A1 NFKB1 BMERB1 CBX6 GNAI3 SHISAL1 SLC6A3 GRIN2D SCAMP5 DDC DMTN SLC18A2 CCDC85B CREB3L1 PID1 PDYN GNAI2 CAMK2N1 JUN MECP2 FOSB NR4A2 PER2 RAB6B PRKX BDNF NNAT RGS9 GRIN1 LRRC20 APIP KCNJ9 GRIN2A OVGP1 PRKACB THY1 ANP32B PRKACA GNAI1 GRIA2 DRD1 SHLD2 TGOLN2 GRM3 DLG4 PRKACG TH FAM131B PTMS VAMP2 TOB1 ATF6B SLCO1C1 ZNF443 BTG2 NEFM CDK5R1 CDK5 RCOR1 CREB3L2 MAOB MAPT DRD2 CREB1 ATF4 GRM2 NOL11 CREB3 NIPAL3 MAPK1 FLOT2 PLPPR2 GRIN2C
Column: 41398_2021_1737_MOESM2_ESM.xlsx-dlPFC-hgnc_symbol
Caption: to the input genes for our drug discovery analysis as CUD genes (Supplementary File **S1**)  Supplementary File S1

Genes (774): IGBP1 MAOB DOCK6 CHPF2 SNRNP70 MYL6 COL11A2 SUPT3H UBXN4 GPT KCNC3 CLASRP KDM5C RSRC1 PDYN ALDH5A1 GABARAPL2 LRCH4 HPRT1 ZNF750 STARD3 MLXIP HDAC2 FOSB LAMA5 ESF1 TULP4 ETFA ASPH ZBTB7B KLHL12 MSRB2 NEMF PSMA4 LEPROT HSPA9 PRKACB BSN DNM1L IRGQ ZEB1 FEZ1 SBNO2 SLC25A20 CA10 COLGALT1 RIN2 WBP4 DRD1 NFASC FSTL3 DSTN CLCN7 SETD1B RABGGTB CDC40 SKP1 PPP2CB POLG HSD17B6 C11orf58 KMT2D PSMD2 RNF170 PKIA ARHGEF10 NDUFB3 TJAP1 SCP2 C1D P2RY2 ARL6IP1 NCAN BDNF MICU2 PSMC1 PRKX TREH EAPP CHMP5 APBA1 PTPRJ HDGFL3 EDNRB MICALL2 RNASEH2B ANKMY2 KIF21B PSMD10 WDR70 DCAF7 FBRS TXLNA HCFC1 FCGR2A PSMB7 TMEM230 SET DLG4 BEX3 PMP2 CNN2 DOCK5 RPL26 ATP5F1E UBR4 SULT1A1 LNPEP RNF114 SH3BGRL CLMN IFT88 EPM2A NAP1L3 PTPN14 CREBL2 ATXN2L HAPLN1 KCNQ2 IST1 SRP54 PRKACA PNISR ALG5 DAZAP1 AGO2 TXN SIPA1L3 RAD17 RO60 HINT1 HNRNPDL ORC3 UBXN1 PPP1R2 C12orf43 CACNA1I MPHOSPH6 ATP6V1D LCMT1 ATXN7L3B ZMYND11 AKT2 HNRNPR ST8SIA5 SCD HELZ MAST3 TJP3 ATXN7 CACNA1B PEX19 PARN UPF3B NACA IRF7 MYO9B HSDL2 TANC2 TNXB SYN3 ITM2A YWHAE LRRN3 MICU1 GRIN2A NMT2 RNF141 ANAPC2 METAP2 IFITM3 TYK2 PLXNB3 PITX1 TOP2B ZFHX3 BANP COPZ1 KCNJ10 MAGEF1 ARHGAP17 PTN NPHP4 SPOCK3 ATXN1 MTIF2 TMBIM6 RPS27L TMA7 TOPORS EIF2AK1 ZC3H15 CACNA1C USP16 SPAG16 MGAT3 TNS1 TENM4 RTN3 PSMB5 GRIN2C ADD3 CABIN1 TOR1AIP1 U2SURP SLC16A8 CASZ1 UQCRH EIF1AX NFAT5 LMTK1 ANXA7 ASNSD1 ATP5PO STMN4 NDUFS4 SRCAP VAMP7 ABLIM1 PSMD9 DESI1 TXNDC9 NARS1 GNAI1 HNRNPH1 TET3 SSB CMAS ARID5B DLGAP5 UBL3 SCCPDH BCAS2 ME1 TH PSMD1 RPL15 STX12 HDDC2 DOT1L COX7A2L RBMS3 PSMD14 ABCC8 SMNDC1 NEBL KRT5 DDX6 PRDX1 MYH15 AP1G2 NAV2 COL1A1 ADAMTSL4 MUC6 DCTN2 TIMM23 HMGN5 CIRSR FABP7 MST1 ICA1 ATMIN EIF3J RSRC2 CHMP3 MPRIP PRP4K NCOR2 CWC25 CCDC28A UBE2D2 ACAA2 RBM25 PHIP PICK1 EI24 NFX1 PXN RBMX2 PRKACG DNAJC12 GRIN2D SMG5 EMC2 NFYB MTA2 ARID4B EIF5B RBM3 RBM15 RALGDS HDAC4 MNS1 SNX27 CPE GNB3 SYF2 CTR9 APC2 SLIRP EIF3F RBM19 PPCS ARAP1 CLEC16A NAP1L1 PSAT1 ELK4 IL33R ABCA7 SMC3 F2RL3 ZDHHC11 RAP1GAP2 TOMM20 CCDC90B DDX17 RBM17 FKBP3 PTPRZ1 SLC6A3 U2AF2 SLC15A2 MTCH2 AHI1 ARFGAP1 COX7A2 HMGN3 PPM1G EFR3B MORF4L2 UROS COL16A1 OAT TERF2IP DDX24 ZNF646 GHITM WBP11 GNA13 PRRC2B SZT2 ESD ZNF512B BMP1 CAMSAP2 SUPT4H1 HMGB1 TBCA SNRNP27 RELA RPL21 ANAPC13 SLC25A3 GRIA2 PLCH2 IFITM1 PLOD3 DAD1 TNFRSF25 EMC7 BIN1 RGS9 SPOP H3-3B KIAA0513 HAPLN2 TCEA1 OR2H2 PRR14L LARP7 TMCO1 SPEN LDHB MEF2D EXOC7 ATF6B SOCS7 PSMD7 BAALC CSPG5 SURF1 IL18BP AOPEP CEP164 FLCN SLC6A20 EIF3K GJA1 DRD2 MYBPH FURIN PRDX3 SPTBN5 ALDOC ZNF292 SLC38A1 GNAI3 GPM6A MRPS33 EIF4B PACS2 ATP6V1E1 MTPAP ADAM19 RAD21 YWHAQ TCEAL4 LRRC49 MYO15B CD6 GDI2 MICAL3 NFKB1 NME5 LUC7L3 SLC26A1 SCNN1A HSPG2 GRM3 ABCA1 SRI STAT6 ADH1B PHC3 NADSYN1 PGLYRP1 VAMP4 NSA2 DGKD RDH11 GRIN1 ZFHX2 UFC1 TRRAP STAT2 AIMP1 SRP9 CAMLG RTN4 YWHAB POPDC2 CACNB2 NDFIP1 MTCL2 GSTA4 SEMA4C ARID4A WNT1 SMARCA2 TRMT44 MORF4L1 PSMA7 TMEM47 MAOA ATF2 PTPRS PARP2 AKAP9 ADAMTS7 NPM1 CTNNA2 RWDD1 AASDHPPT DAZAP2 TAF1C TLE3 TOP1 ATP8B2 ZNF276 PLXNA1 PHF14 TMEM255A PLSCR4 USP1 HGS BEX4 RPL41 TCF20 SDC2 LETMD1 MATR3 CTTN CDHR5 IMMT CCDC57 CDK12 ZBTB16 STAB1 NDUFA5 ALMS1 CREB1 MDM4 PPP2CA NDUFAF1 GTF2A1 EBAG9 CFDP1 BEX1 SECTM1 SMIM14 ETV6 INPP5B LMTK2 SYT1 RPL6 ABCA2 UBE2E1 EIF4H EP400 PCM1 TRABD TCAP AP3M2 ATP11A SRP72 NTN3 NUCLEOLIN SNRPB2 TCF7 RHOA IDI1 CCDC25 SEC62 PLEC CDC23 GNAI2 ANGEL1 C9orf78 CMPK1 EEF1A1 SCAMP1 NDUFA1 ARHGAP35 ADSS2 CBX3 THOC2 SLC25A5 KHDRBS1 NLGN4X GNAS ATP5IF1 PSMC2 TSR2 YOD1 FAM204A PEBP1 RPL22 HDAC7 RAB2A FAM162A CCDC181 GOLGA3 AKAP8L GRIN2B TCEAL2 PHLDB1 CALCOCO1 IMPACT CEP290 PPIF UPF3A IK MT1F KRCC1 NBEAL2 ETNPPL NEK7 GGNBP2 ATP5PD DZIP3 CREB3L1 PGCKA1 TAPT1 SLTM RPL3 SCARB2 CTSO AQP4 MAGED2 MED4 ARF6 CETN2 VAMP2 CREB3 DDX1 ABCF1 ABCC10 GMFB CBX1 HECTD4 NUCB2 COX6C CHST3 PIK3C2B SMC2 COL7A1 ZC3H13 MRFAP1L1 MARK2 KAT2A MAP9 RPS27A REEP5 GLUD1 DARS1 CDK5R1 SHANK1 FADS1 SNED1 MMP19 B2M TNFRSF14 RAB6A ROCK1 NBR1 RPS24 SELENOT DDX46 PRKRA RTF1 SLC4A1AP MTUS2 CHAD HTATSF1 TMED3 IGSF9B RGS3 AGO1 QTMAN FBXL18 DUSP7 LGALSL SLC25A36 ATRX TTC33 CELSR3 GATM SCN2A RAP2A ITGB8 CREB3L2 SLC18A1 TOP3B SLK PJA2 KIF3A MNMIP1 SREK1 CDC50A HAUS6 PKD1 CLNS1A DPYSL2 ATF4 FEZ2 SKI DDC DYNLT3 MAPK8IP3 HMGXB4 SRPK2 RPL5 RCC1L POMP SMTN SLC18A2 HIGD1A POLE3 FRG1 DRC11 RPS3A FGF17 CISD1 CUL9 PPP6C SRSF11 ZNF460 SPARCL1 PRPF38B GPM6B RBM12B PLXNA3 YTHDF2 AP3S1 FAM193B UQCRB TAOK3 RAB11A TCEAL1 VGLL4 PCDH1 CDK5 ST13 CHMP2B DEK EIF3L MEAF6 PSIP1 TPPP CASP3 DNMT3A SLC10A1 HSBP1 XPA MRPS28 SYNGR1 SSBP1 HADHB ECI2 GRM2 SCG3 POLR2G DBI SRRM2 CTIF PIEZO1 CANX NUCKS1 FHIP2B ATRAID RPL7 MDH1 SF3A1 PFKM TFEB SCML1 HSD17B12 NHLRC2 CREB5 GTF2F2 BICRA TSPAN3 ZSWIM8 EIF3A ATP5F1A MAPKBP1 RAD52 DMPK PPIG TMEM9B PRDX6 ILF2 CCDC91 FZD5 JUN MAN2A2 COL18A1 HPF1 USP8 DDX10 ADH5 VPS4B NIPSNAP2 TRIB1 ABCC5 IGF1R RNMT JADE2 RAI1 RPSA SNX2 DENR CEP68 HIVEP3 ADCY7 RAPGEF3 HYOU1 TENT5C COL10A1 ALDH9A1 TMX4 CCDC88A
Column: 41398_2021_1737_MOESM2_ESM.xlsx-Hippocampus-hgnc_symbol
Caption: to the input genes for our drug discovery analysis as CUD genes (Supplementary File **S1**)  Supplementary File S1

Genes (111): CD93 MKNK2 CALM3 EGR1 ATF2 SPON1 ALDH7A1 GRM3 COL4A1 BAG3 GSTM1 DDIT4 NFKBIA EMP1 GRIN2D DLG4 MAOB PRKACA VCAM1 ACHE SLC6A3 SRGN CEND1 DRD2 GRIN2B ZFP36L1 CBLN1 GRIN2C ATF4 SYP TIMP1 GBP2 CREB3L2 GADD45B HSPB1 H2AC18 CREB1 PRKACG GNAI2 PDE1A BTG3 PDYN SAT1 APOLD1 SOD2 ARHGDIG DDC SLC39A8 PAMR1 SNCB RGS16 NFKB1 PPP1R15A CDKN2A CBS CREB5 TH GNAI1 CHSY1 CEBPD CH25H APOL2 TM4SF1 ATF3 C1orf54 SLC18A1 IGFBP5 ANK1 DNAJC15 RET PRKX ATP5MC1 SDC1 SERPINA3 JUN GRM2 RGS9 TUBB3 FOS FOSB BDNF CCL2 ITGB1BP1 DNAJB1 SLC18A2 MCL1 KCNJ6 CDK5R1 DRD1 GRIN2A CREB3L1 HSPD1 CREB3 PVALB HAMP PELI1 SCN1B LDLR H3-3B PRKACB RELA ZFP36 FOXA2 GNAI3 GNAS CDK5 MAOA LRRC32 GRIN1 ATF6B GRIA2
Column: 41398_2021_1737_MOESM2_ESM.xlsx-Midbrain-gene
Caption: to the input genes for our drug discovery analysis as CUD genes (Supplementary File **S1**)  Supplementary File S1

Paper: PMC8654982
